Paper: PMC7991802
Gene lists read by software from the paper's tables and supplementary files (Rummagene). Names were converted to human gene symbols, whatever the organism studied; row order is not kept.

Column: Table_5.XLSX-Sheet1-Supplementary_Table_8_Network_parameters_in_circRNA-miRNA-mRNAs_network
Caption: and nine DE circRNAs were selected from the TLE1 and TLE 2 datasets, respectively (**Supplementary Table 5**)  Click here for additional data file
Genes (53): ZBTB34, DHX15, RPL41, CTNNB1, ACTB, RPS3, ACTG1, CHMP6, EIF3G, SOD2, RPS8, SOD1, PRDX1, MGST1, B2M, RPL37A, RPL27, RPL13A, CDC42, JAK2, HINT1, KAZN, TMSB4X, PTP4A1, HSPA4, RPL28, PDCD6IP, HLA-DRA, DDB1, RPS15, CFL1, PITPNA, NUP58, TCP1, GSTO1, EIF3D, RPL17, EIF3L, JAK1, RPS17, RPS24, RPS4X, HNRNPA2B1, HMGB1, NUP93, LCP1, TREX1, MVB12A, ATRIP, MIF, EEF1A1, ANXA2, NUP205
